Gene lists read by software from the paper's tables and supplementary files (Rummagene). Names were converted to human gene symbols, whatever the organism studied; row order is not kept.

Genes (22): MRPL11, MRPL34, MRPS5, OSCP1, PRPF3, RPL13A, RPL17, RPL27A, RPL36A, RPL5, RPL6, RPL8, RPL9, RPS16, RPS17, RPS18, RPS2, RPS21, RPS3A, RPS5, RPS6, RPS7
Column: 12862_2022_Article_2086.nxml--Unnamed_7
Caption: 0.0021. Most orthogroups with the GO term “translation” comprised genes encoding ribosomal proteins (Table **5**)  Orthogroups with the GO term “translation” and gene number expansion in A. homolechisRPS2RPL3, RPL3LRPL6RPS18PHKA1, PHKA2RPL27ARPS6RPL8RPL9RPL17RPS5RPL13APRPF3RPS16RPL36ARPS27, RPS27LRPS17MRPL34RPS7RPS3AMRPS5RPL5OSCP1MRPL11RPS21

Paper: PMC9635203
